Paper: PMC3907564
Source: Rummagene, which extracts columns of genes from supplementary tables. Genes are given as human symbols even where the study used another organism, and not in the table's order.

Column: pone.0087374.pdf-1-Unnamed_7
Genes (9): CAT, FBN2, FLVCR2, GCG, GGT1, GUCY2C, MPG, QPCT, TBX1
